Source: Rummagene, which extracts columns of genes from supplementary tables. Genes are given as human symbols even where the study used another organism, and not in the table's order.

Genes (945): ABCA6, ABCA8, ABCC6, ABCC9, ABCG4, ABL2, ACACB, ACAN, ACCSL, ACIN1, ACOT9, ACSL3, ACSM2A, ACSM4, ACTB, ADAMTS17, ADAMTS18, ADAMTS19, ADAT1, ADGRL2, ADGRL3, ADIPOR1, AFDN, AGBL1, AGRN, AGT, AHNAK, AHNAK2, AK5, AKAP13, ALAS1, ALDH5A1, ALDOC, ALMS1, ALOX15, ALPI, ALPK1, ALX1, AMOT, AMOTL1, AMPD1, ANGPTL1, ANK3, ANKRD30B, ANKRD34C, ANKRD44, ANKRD60, ANKS1A, ANO6, AOC2, AP2A2, APBB1IP, APC, APOA4, ARFGEF3, ARG1, ARHGAP4, ARHGEF28, ARHGEF6, ARHGEF7, ARID1A, ARID3B, ARMC5, ARMCX2, ARRDC5, ARSD, ASGR2, ASIC4, ASS1, ASTN1, ATAD3A, ATF7IP2, ATOH1, ATP13A1, ATP1A2, ATP2C1, ATP7B, ATP8A2, ATXN3, AUTS2, AXL, B3GAT1, BAAT, BACH1, BAG3, BARD1, BAZ2A, BBS4, BCAP29, BCKDHA, BCL7A, BCL9L, BDP1, BEND5, BFAR, BFSP2, BHLHE22, BLTP3A, BMP2K, BOLL, BPI, BPIFB4, BRAF, BRCA2, BRD3, BRSK2, C16orf96, C19orf18, C1orf116, C1orf87, C1orf94, C2CD4A, C2CD5, C8orf33, CA11, CABP7, CACNA1B, CACTIN, CALN1, CAMTA1, CAPN15, CARMIL2, CATSPERT, CBX6, CCDC116, CCDC117, CCDC120, CCDC141, CCDC154, CCDC172, CCDC182, CCDC62, CCDC88B, CCNA2, CCSER2, CD109, CD200R1, CD36, CDC23, CDC42BPB, CDH16, CDH18, CEL, CELF6, CELSR2, CEP164, CEP295, CEP350, CEP68, CFAP107, CFAP157, CFAP57, CFAP70, CFHR4, CGRRF1, CHD5, CHD6, CHRNE, CHST3, CHTF18, CHUK, CILP2, CIMIP2A, CLCA1, CLCN1, CLCN4, CLDN23, CLEC12A, CLK3, CLPB, CLPX, CNNM1, CNTF, COG1, COL10A1, COL12A1, COL4A1, COL6A6, COX7A1, CPSF2, CPT1A, CPXM1, CPZ, CR2, CRB2, CRHBP, CRYBG2, CRYBG3, CSF2RB, CSMD2, CSN3, CSNK1G1, CTDSPL, CUBN, CUX2, CYB5R4, CYFIP1, CYP11A1, CYP1A1, CYP2B6, CZIB, DACH2, DAG1, DAZAP2, DCAF7, DCXR, DDHD2, DDIAS, DDR1, DDX41, DDX51, DEAF1, DEMA1, DENND2B, DENND2D, DENND4B, DGKH, DGKK, DHDH, DIDO1, DIP2B, DISP1, DLX6, DMD, DMXL1, DNAAF2, DNAH17, DNAH5, DNHD1, DNMBP, DOCK4, DOK7, DPY19L4, DRAXIN, DRC11, DRC7, DROSHA, DUOXA1, DYRK3, DYSF, DZIP1L, E2F1, EDNRB, EFNA4, EGF, EGFLAM, ELAPOR2, ELK3, EMC9, EN1, ENPP6, EPB41L3, EPCAM, EPHA2, EPHA8, EPHB1, EPHB4, EPO, EPPK1, EPRS1, ERAP2, ERBB4, ERCC6, ERF, ERG, ERI2, ERMAP, ESPN, ESRP2, ETV3, ETV6, EVC, EVC2, EVPL, EXOSC10, EXTL3, F13B, F3, FAAP100, FADS6, FAM120A, FAM133A, FAM135B, FAM47C, FAM78A, FANCE, FANCI, FANCM, FAP, FASTKD5, FAT4, FAXDC2, FBN1, FBN3, FBP1, FBXL16, FBXO10, FBXO34, FBXO40, FCAR, FCER1A, FCER2, FCGBP, FCGRT, FCRL4, FDFT1, FDXR, FFAR3, FGA, FGD5, FGD6, FGF4, FHAD1, FLG, FMN2, FN1, FOLR3, FOXC2, FOXF2, FOXK2, FOXN4, FOXP3, FPR3, FRAS1, FREM2, FSD2, FSIP2, FSTL4, FUT3, FYB2, FYCO1, GABRR2, GAGE10, GALC, GALNT12, GATAD1, GCM2, GGT7, GHR, GHSR, GJA10, GLG1, GLOD5, GNB1, GOLGA5, GOLGA6L2, GORASP1, GPC1, GPNMB, GPR143, GPR158, GPR26, GPR37L1, GPR50, GPR88, GRHL1, GRIK1, GRIN2C, GRIN3B, GRK3, GSE1, GTF3C6, GYS1, H2BC26, HACD2, HAO1, HEATR3, HELZ, HEPACAM, HEPHL1, HERC1, HIPK4, HLCS, HMCN2, HMX3, HOXD10, HOXD8, HS1BP3, HS3ST3A1, HSD17B12, HSF4, HSPA12A, HSPA9, HSPB1, HTR3E, HUWE1, IARS1, ICE1, IDUA, IGFN1, IGSF1, IGSF9, IMPG2, IPO8, IQCF3, IRS2, IRX4, ITGA1, ITGA7, ITGA9, ITGBL1, ITIH3, ITPR3, ITSN1, JADE2, JMJD7-PLA2G4B, JPH1, JPH2, JPH3, JSRP1, KAT6B, KCNH8, KCNK16, KCNN3, KCNQ2, KCNRG, KEL, KHK, KIAA1217, KIAA1586, KIAA1614, KIF15, KIF17, KIF19, KIF20A, KIF23, KIF26A, KIF26B, KIF27, KLF1, KLF5, KLHDC7B, KLHL7, KMT2C, KMT2D, KRT10, KRT13, KRT33A, KRT7, KRT85, LAMA3, LBX2, LCOR, LDB3, LDOC1, LGALS16, LHX9, LIN7B, LIPE, LMLN, LMNTD2, LRCH3, LRIT2, LRRC27, LRRC37A3, LRRC4C, LRRC56, LRRC7, LRRIQ4, LRRK1, LRWD1, LUZP2, LVRN, LY6E, LYSMD1, LYZL1, MACF1, MAGEB3, MAGI1, MALSU1, MAMDC4, MAML3, MANEA, MAP2K2, MAP3K10, MAP7D2, MAPK15, MAPRE3, MARCHF10, MATK, MATR3, MAVS, MCF2L, MCM7, MDGA2, MECR, MED30, MEF2C, MEFV, MEOX2, MGARP, MIA2, MINDY3, MINK1, MIS18BP1, MKI67, MMP9, MPI, MPP3, MROH5, MROH7, MRPL34, MRPS5, MSLN, MTNAP1, MTUS2, MUC16, MUC17, MUC2, MUC22, MUC3A, MUC5AC, MUC5B, MUC7, MUS81, MVD, MXRA5, MYB, MYBPC2, MYH6, MYH9, MYO1D, MYO1E, MYOM1, MYT1, N4BP2L2, NAA35, NAE1, NAT10, NAV2, NBEAL2, NCKAP5, NEB, NEFM, NELFB, NFATC2, NFATC4, NHS, NID2, NKD2, NLRP12, NOBOX, NOVA1, NPC1L1, NPHP4, NPHS2, NPR1, NPSR1, NPVF, NR2C1, NR5A2, NRXN1, NSUN4, NUCB1, NUDT19, NUP205, OC90, OPRL1, OPRM1, OR10AG1, OR10H2, OR10J1, OR13C4, OR13C9, OR14I1, OR1S1, OR2A25, OR2A5, OR2B11, OR2D2, OR2T3, OR2T35, OR4C16, OR4C45, OR52E8, OR5D18, OR5F1, OR6B2, OR6N2, OR8B2, OR8B3, OR9Q1, OSBPL9, OSR1, OTOG, OTUD7B, PABPC3, PACRG, PAK3, PARD3, PARD6B, PASD1, PAWR, PAX8, PCDH10, PCDH11X, PCDH12, PCDHA7, PCDHB4, PCDHGA8, PCDHGB2, PCF11, PCGF6, PDE11A, PDE1B, PDHX, PDIA2, PDK1, PDPR, PDZD2, PEG3, PEPD, PER3, PEX12, PGAP4, PGLS, PGM2, PHACTR4, PHKA2, PHYH, PI16, PIEZO1, PIK3CA, PKD1, PKLR, PKP1, PLA2G2D, PLEKHA6, PLEKHG1, PLEKHG4, PLIN2, PLXNA4, POFUT1, POLN, POLQ, POU2AF1, POU2F1, PPAN-P2RY11, PPFIA2, PPP1R26, PPP1R7, PPP2R2B, PPP3CC, PRAMEF12, PRDM15, PRDM16, PREX2, PRKCE, PRKCI, PROM2, PRRT4, PTCHD4, PTGR1, PTPN23, PTPRD, PTPRQ, PXK, PZP, QSOX2, RABEP1, RAI2, RASGRP4, RASSF10, RASSF2, RASSF7, RBL2, RBM25, RBMXL3, RBPMS2, RCBTB2, RECQL4, RELN, REM2, REPS1, RERGL, RFPL1, RFPL2, RGS19, RGS3, RGSL1, RHBDF2, RHO, RIC3, RIMBP2, RIOX1, RLN2, RNF111, RNF113B, RNF123, RNF213, RNFT2, ROBO3, RPS3A, RRBP1, RUSC1, RYR1, S1PR5, SACK1E, SACK1H, SACS, SALL1, SALL4, SAMD11, SAMD4A, SAMD9L, SCAF11, SCAND3, SCN10A, SCN1A, SCNN1D, SDK1, SELENOO, SEMA5B, SEMA7A, SEPTIN12, SERPINA7, SFTPB, SFTPD, SGIP1, SH3TC1, SHANK3, SHC3, SHCBP1, SHOC1, SIGLEC14, SIGLEC5, SIRAL2, SIRPB1, SIRT7, SKOR2, SLC12A5, SLC13A1, SLC22A17, SLC25A1, SLC26A4, SLC26A9, SLC2A6, SLC34A1, SLC35A3, SLC38A4, SLC39A10, SLC39A12, SLC47A2, SLC5A6, SLC6A12, SLC7A11, SLC7A3, SLC7A6OS, SLC8A3, SLC9A8, SLFN11, SMAD4, SMIM1, SMO, SNED1, SOAT1, SORBS2, SOX17, SPATC1, SPEG, SPEN, SPG11, SPINT1, SPIRE2, SPMIP4, SPON2, SRBD1, SRRM5, SSTR3, SSTR5, STAP1, STARD3NL, STX11, SUPT20HL1, SUSD2, SVEP1, SVIL, SYBU, SYCP2, SYF2, SYNE1, SYNE2, SYPL1, SYT5, TACR3, TAF1C, TAF6, TAGLN, TAMALIN, TANC1, TANGO6, TAS2R1, TASL, TBPL2, TBX21, TCF3, TCHHL1, TEAD2, TECTA, TEX11, TEX261, TEX36, TFCP2, TG, TGFBR2, TGIF2LX, TGM6, THSD4, TICRR, TJP1, TKTL2, TLL1, TLR10, TLR5, TM9SF1, TMC8, TMED2, TMEM126A, TMEM132D, TMEM132E, TMEM175, TMEM266, TMEM67, TMEM81, TMEM8B, TMPRSS3, TMPRSS9, TNN, TNRC18, TNS3, TNXB, TOB1, TONSL, TP53, TP63, TPPP2, TPST2, TRAF3IP2, TRAPPC9, TRIM24, TRIM41, TRIM64B, TRPC4, TRPM4, TRRAP, TSLIG3A, TSNAXIP1, TSPAN4, TSR2, TTC14, TTC27, TTN, TTYH3, TUB, TUBA3D, TUBGCP6, TXNRD2, TYW1B, UBA3, UFC1, UGT2B7, UGT3A1, ULK1, USH1C, USH2A, USP29, USP35, USP42, UTP20, UTP25, UTRN, VANGL2, VAV2, VCAN, VCX, VMA22, VPS13B, VPS53, VWA5A, WDFY3, WDR17, WDR33, WDR72, WDR76, WFDC6, WIPI1, WRN, WSCD1, XAB2, XKR7, XYLT1, YJU2B, YOD1, YTHDF1, ZBED6, ZBED8, ZBTB3, ZBTB32, ZBTB41, ZC3H7B, ZDBF2, ZFHX3, ZFP14, ZFP28, ZFP36L2, ZFTRAF1, ZFYVE26, ZFYVE9, ZKSCAN1, ZKSCAN7, ZMYM4, ZNF114, ZNF207, ZNF251, ZNF253, ZNF282, ZNF285, ZNF304, ZNF317, ZNF341, ZNF404, ZNF407, ZNF423, ZNF433, ZNF443, ZNF474, ZNF500, ZNF502, ZNF534, ZNF541, ZNF546, ZNF667, ZNF672, ZNF687, ZNF7, ZNF780B, ZNF8, ZNF804A, ZNF843, ZNF845, ZP2, ZSCAN18, ZSWIM6, ZSWIM9, ZZEF1
Column: 13073_2019_654_MOESM2_ESM.xlsx-WIDR_tsv-gene_name

Paper: PMC6599263 (part 14 of 14)
